Gene lists read by software from the paper's tables and supplementary files (Rummagene). Names were converted to human gene symbols, whatever the organism studied; row order is not kept.

Genes (51): ADCK2, AFF1, AJUBA, ATG13, ATP6V0D1, BCAP31, BICRAL, C2CD5, CA13, CCL15, CD151, CEBPD, CPEB3, CREB3, DENND1C, DLC1, DYRK1A, ENO1, ENO3, ERN1, FNBP1, FNDC5, GAPVD1, IDS, ITSN1, KRT8, LIX1L, LRRC20, MTR, PELI2, PHF23, PPP1R15B, PTPA, RAC3, RPL39, RPS10, SAE1, SLC12A4, SLC35B2, SLC39A7, SLX4IP, SMAD4, SNX11, TCF7L2, TIAL1, TIAM1, TMEM102, TMEM129, TOR1AIP2, TSPAN17, ZNF280C
Column: spectrum.00100-25-s0002.pdf-1-Name

Genes (53): ABCA1, AFF3, ANGEL2, ANXA6, ARSK, ATP5F1E, C19orf25, C6orf47, CACFD1, CBLB, CDK19, CFD, DDRGK1, DIPK2A, ETV5, EXOC1, FBXO6, FRRS1, GPD1, HS1BP3, INHBE, IPO13, IVNS1ABP, LASP1, LIMCH1, LIN7C, MAF, MAGI1, MAK16, MYO16, PARD6B, PER2, PEX11G, PGAM5, PMVK, POLE3, PRDM10, PRKAA1, PRKAG2, RBMS2, RREB1, SNX12, SPRYD3, SS18, SUMF2, TAGLN2, TMEM140, TMEM41B, TNIK, TP53I3, XPNPEP3, ZC3H4, ZSWIM6
Column: spectrum.00100-25-s0002.pdf-2-ROCK2

Genes (45): AAMP, CELF1, EGR1, EPS15, FADD, FAM227B, FBXO21, FCHSD2, GNA12, GPATCH4, GPR137, HIPK3, HPRT1, HPS6, ILRUN, KCNT2, LATS2, LBR, LMTK2, LRRC42, LYPLA2, MIDEAS, MRPS18C, MRPS7, MYL6, NATD1, NHSL1, P4HA1, PES1, PPFIBP1, RERE, RNF26, SASH1, SLC16A9, SNX27, SQSTM1, STK4, SURF4, TCHH, TIPE1, TOR3A, URM1, USP31, VTN, ZNF385B
Column: spectrum.00100-25-s0002.pdf-4-SOCS2

Genes (53): ALG1, ARF3, ATG13, BECN1, C11orf71, CA13, CALM1, CCL15, CD151, CD59, CDNF, CEBPB, CENPV, CMYA5, CREB3, CXXC4, DTNA, ELL2, ENO1, ENPP1, ERN1, FANCL, FBXO46, FCAMR, FHIP1A, FNBP1, HS1BP3, IPO13, KCNT2, KLHDC1, LIN7C, MAGED2, MAGI1, MUL1, MXI1, NIBAN2, P4HA2, PCDH20, PPP1R15B, PPP4R3A, RTCB, SIAH1, SMAD4, SNX11, SOCS2, SQSTM1, SS18, TAGLN2, TIAM1, TNIK, VIL1, WEE1, ZFAND4
Column: spectrum.00100-25-s0002.pdf-6-DHRS7

Genes (53): ABCA9, ADGRA3, BAX, BICDL1, CD52, CDHR2, CENPC, CREM, DUSP10, ELOVL1, EPB41L5, EPPK1, ESYT1, EXOC1, FBXL4, FIBP, FOSB, GPAT3, GPATCH4, GTPBP10, HPS6, HSP90AB1, KIAA1217, KIAA1958, LAP3, MIOS, MKI67, MTR, MVP, NEURL1, NHSL1, OAZ2, OGA, OR2I1, P4HA1, PHF8, POLE3, PPP1R3G, PSAP, PTPRD, RASL10A, RDH12, RGS7, SERTAD2, SIL1, SLC9A7, TLE4, TLNRD1, TMEM129, VTN, XPNPEP3, ZNF121, ZNF451
Column: spectrum.00100-25-s0002.pdf-6-PKD1L1

Genes (53): ABCB4, ACO2, ALG13, APOBEC3B, ATG2B, ATXN7L1, BCKDHB, BCL2L1, CAPN1, CCDC68, CDH17, CHRM3, CNOT12, DGKE, DGKH, DNA2, DPP3, EBPL, GPHN, IFI27L1, INPP5B, KCNMB4, KDM2B, KIAA0930, L3MBTL3, LRRC59, LRRC8E, MCCC2, MPZL1, MYL6, PDGFA, PDIA6, PDLIM5, PGD, PIGT, PRC1, PSMC3, RAPH1, RASD1, RETREG1, RNASE1, RTTN, SACK1A, SENP6, SETDB2, SLC39A3, SMN1, SPAG9, SULF2, TOP2A, TTC9, WASL, ZNF280D
Column: spectrum.00100-25-s0002.pdf-6-ACVR2B

Genes (53): ADCY10, AHSG, AMOTL1, ANXA4, AP1AR, ARHGAP30, BLK, BRMS1, BTAF1, C9orf152, CACFD1, CCM2, CDC25A, CDO1, CFAP251, CLIC1, CXADR, ENTPD8, EXPH5, FABP5, FAM76B, FGFRL1, GAPDH, GLIPR1L2, H2AC6, HMGA1, IL1RN, KRT222, KRTCAP3, MKLN1, NAMPT, P3H2, PAIP2B, PAXBP1, PINK1, PKLR, PKM, PMVK, POGLUT2, PPP3R1, PRKCE, RAB40B, SAT1, SCYL1, SLC16A9, SOX18, SRSF4, SYNGR2, THEM6, TIMM17A, VPS13A, ZDHHC19, ZNRF2
Column: spectrum.00100-25-s0002.pdf-6-CHIC1

Genes (53): ACKR1, ADIRF, AJM1, AKAP11, ALDH4A1, ANAPC2, ARMC12, CAPS2, CCSER1, CDS1, CHI3L1, CHLSN, CLEC14A, CLEC4M, COL10A1, CPEB2, CRYM, EEF2, EMILIN1, FBXO27, FCN1, FGD4, FOXA2, GCDH, GGT1, GLYAT, GNE, GOLM1, HLA-DRB5, HUNK, LGALS1, LTBP2, MAN1C1, MAP1LC3A, MIDN, MMP15, NR4A2, NUDT22, PDK4, PGC, PMF1, PPARA, RDH5, RORA, SMIM14, SPINT2, SPN, SYBU, THOC1, TUBB4B, VEGFB, ZDHHC12, ZNF404
Column: spectrum.00100-25-s0002.pdf-6-HECTD1

Genes (53): ARFRP1, ARPC1B, ART5, BMPR2, C9, CCDC3, CCL20, CETP, CGREF1, CHAD, CYP11A1, CYS1, DCHS2, DDX60L, DNAH6, EIF5B, ELOVL2, ERRFI1, F2RL1, FBXO28, FPR3, GALNT3, GCLM, GJA4, IDH2, IFRD1, ITM2B, KCNC2, LDB2, MED13, MT1M, NBPF15, NDUFA2, NPHP3, NUB1, NUSAP1, PCSK6, PKD2, PRDX4, PROX1, PRSS12, RFFL, RIC3, RNF138, SCRN2, SIGLEC1, SLC5A11, SNTG1, STAT1, UGT2B15, ZFHX4, ZGPAT, ZNF580
Column: spectrum.00100-25-s0002.pdf-6-FOXN4

Genes (53): ACSM5, AGPAT2, ANKRD29, APLNR, ARL5B, BACH2, CCNL1, CDHR3, CENATAC, CIART, COL4A1, COMT, COX5B, CSRNP1, CYCS, CYP17A1, DHRS2, EEA1, FBXW5, HBA2, HEYL, HLA-F, IFI27, LYVE1, MAN2A1, PALLD, PCLO, PDE11A, PDE1C, PEG10, PLA2G7, PPP1R3C, PSAT1, RASEF, SCGN, SEMA6C, SFRP4, SLC44A3, SLC49A3, SLC6A2, SLC7A2, SOCS3, SPATA31H1, THBS2, THRSP, TIMD4, TMED6, TMEM178A, UGT1A9, UGT2A3, VXN, WDR27, ZDHHC2
Column: spectrum.00100-25-s0002.pdf-6-ZIC1

Genes (53): ABHD18, ADAM15, ADCK2, ALDH18A1, ANGEL2, ANKRD13C, APOL3, ARSK, BAK1, BLNK, C2CD5, CDK19, CYP2C19, DNAJC12, DNAJC19, EML2, FABP4, FBXO11, FBXO21, GABPB1, GADD45G, HEY2, IDS, IGSF3, IMPA1, KCNJ5, LPL, MSN, MTHFD2L, NATD1, OPTN, PARD6B, PCBP2, PHF23, PPM1K, PPP2R2A, PRKAA1, PSEN2, PSMD2, RAB7B, RBMS1, RPL39, RPS10, RREB1, SEPTIN6, SLC19A2, SNX12, TDRP, TMEM102, TMEM63A, TTC6, WWC1, ZFAND5
Column: spectrum.00100-25-s0002.pdf-7-INHBE

Genes (53): ACADSB, ATG7, C1GALT1, CADM2, CAMK2D, CARNMT1, CBFB, CDKN1C, CEP120, CFL1, COL1A1, CREBBP, CYB5R2, CYP2B6, DDRGK1, DHRS9, DISP1, DMTN, ERGIC1, ESPNL, FAM111B, FERMT2, FOXP2, FRMD4B, GPR137, KBTBD11, KLHL11, LRRC20, LSP1, MAD2L2, MAGI2, MMP9, NAAA, NEURL1B, NRXN1, PAQR7, PDCL3, PER3, PPFIA3, PPP1CA, RACGAP1, SCPEP1, SLC4A2, SMPDL3A, SNX17, TBCEL, TNR, TOR3A, TRABD2B, ZC3H4, ZDHHC17, ZNF468, ZWINT
Column: spectrum.00100-25-s0002.pdf-7-HORMAD2

Genes (53): ACADL, ANO7, APOF, AQP1, B3GAT1, BASP1, BRIP1, C1QTNF3, CCR5, CHMP1A, CKAP4, CXCL2, CYB561, DCAF16, DCT, DEPDC7, DICER1, DPY19L3, EGFLAM, EMP3, EPB41L4B, FOS, GALNT18, GET3, GPC5, HDAC4, HYAL3, KHK, MB, MON2, N4BP2L2, NAT1, OLFML3, PBLD, PCSK5, PHC3, PPP1R9B, PRXL2B, PSMB7, RCL1, SH3PXD2A, SLC16A13, SLCO1A2, TAS2R20, TK1, TLCD4, TMEM214, TPP2, TRIB2, TUBG1, TYMP, UBE3D, ZCCHC9
Column: spectrum.00100-25-s0002.pdf-7-ALDH6A1

Genes (53): ABCA10, AKR1B10, APOBR, APOLD1, BANF1, C11orf96, CCDC107, CDH23, CMC2, CMC4, CPEB4, CPNE6, CYB5R3, DCN, DTWD1, DYNLT1, EHD4, FAM241A, GADD45B, GLB1, GNG5, GRAMD1C, HEATR5B, HLA-DOA, IL4I1, KCNAB1, KLHL8, LBH, LGSN, LIMCH1, MCC, MED13L, MEOX1, MIDEAS, NUDT1, PHLPP1, RALGPS1, RBM24, RBM39, RC3H1, RET, RHBDD3, RIMOC1, SAMD5, SLCO1B3, SOD1, SPATA6, TMCO6, TMEM233, UGCG, UNC119B, YIF1B, ZNF710
Column: spectrum.00100-25-s0002.pdf-7-SLC6A16

Genes (53): AGL, ANKHD1, ANKRD10, AP3S1, CLIP2, CNTLN, COL14A1, COL28A1, DAO, EBF4, EGLN3, EPOR, FAAH2, FOXN2, FSTL3, GMPPB, GRB14, GRID1, HELZ, HIVEP1, HLA-DMB, IFI27L2, IRAK3, KIRREL1, LAMC3, LRP4, MAMDC4, MARVELD1, OAS1, OGT, PACSIN3, PLP1, PLXNC1, PPIB, PRAMEF33, RAB32, RANGAP1, RASGRP2, RBBP9, RFX1, RIMBP2, RPL10, SCD, SLC23A2, SPATA18, SPSB4, SREK1IP1, SULT1E1, TSPAN13, VAT1L, WDR86, WNT4, XRN1
Column: spectrum.00100-25-s0002.pdf-7-SOX5

Genes (53): AACS, ABCC4, ABCC9, ADAMTS16, ARHGEF37, ARMC6, ATP13A3, BMF, C19orf18, CAP1, CAPN2, CDH19, DKK3, DOK6, DPY19L4, FAM171A1, FLNA, FLT4, HBB, HLA-C, HLA-DQA1, HLA-DRA, HLA-DRB1, HYOU1, ITPR2, JAKMIP2, KCNJ2, KLF13, KLF2, KRT7, LEAP2, NEGR1, NEK10, NIPAL1, NT5E, NTN4, PHTF2, PLEKHA6, PPM1E, RO60, SCN2A, SETD1B, SLC25A10, SLC25A27, SMTN, SPRY4, TAT, THAP5, TPD52, TRIR, UBE2D1, WDPCP, ZNF680
Column: spectrum.00100-25-s0002.pdf-7-HECW2

Genes (53): ABCB11, ADGRE1, ARMH1, C4A, CA12, CCDC57, CCN1, CDHR5, COL16A1, COL4A4, CPS1, DCPS, DDAH1, DGAT2, EDA2R, EEF1A2, ELF3, ELFN2, EMP1, ERICH5, GOLGA6B, HSPE1, IDUA, KDM8, KLF6, LINGO4, LRP3, MAB21L4, ME1, METRN, MRGPRF, MT1F, MUC5B, NES, NR1D2, NSDHL, OAS2, OASL, PCK1, PTH2R, RGS2, SC5D, SLC12A1, SLC26A1, SLC35C1, SLC6A13, SULT1C2, TCAF1, UBXN10, USH2A, VTCN1, WNK3, ZDHHC11
Column: spectrum.00100-25-s0002.pdf-7-LAD1

Genes (52): AFF1, AFF3, ANO10, ARHGEF4, BCAP31, BICRAL, C6orf47, CDK4, CHRAC1, CLXN, COL1A2, CTNNA3, CTSD, CYB561A3, DCBLD2, FAM9B, FAT1, FOXJ3, GAS6, IFI30, IFT88, IRF2BP2, KANSL1L, LAMA3, LGALS3BP, LURAP1L, MED22, MEF2A, NKRF, PABPC4, PELI1, PHLDA3, PI4K2A, PPP3CB, PRKRA, RP1, RUNDC3B, SLC25A37, SLX4IP, SPIDR, SPP1, SPRING1, TAF4, TMEM140, TRIM24, TRIT1, TSPAN5, USP5, VMA21, ZBTB10, ZFP1, ZNF280C
Column: spectrum.00100-25-s0002.pdf-8-ADHFE1

Genes (53): AGTR1, ASTN2, ATP6V1F, C9orf43, CCDC178, CFAP69, CHPF2, EIF3G, ERBB2, FAM76A, FNIP2, GRN, HERC5, HTRA1, KCNC4, LBR, LGALS3, LRRC31, MAJIN, MEIOB, MET, MR1, MRPS30, MTARC2, MTUS1, NUDT19, PAN3, PCSK2, PDGFRB, PDS5A, PGAP4, POGZ, PRX, PURB, RNF152, SCN11A, SERPINA5, SKP2, SLC15A2, SLC16A10, SLC29A1, SMOC1, SPHK2, ST14, STK3, TAPT1, TFPI, TMBIM1, TRAF7, TRMT10A, UBL7, USP6NL, ZNF638
Column: spectrum.00100-25-s0002.pdf-8-GAB1

Genes (52): ABCA1, ACP5, BNIP3, BTN3A3, CARD8, CHD1, CHST9, CSNK1G3, CUL4B, CYB561D2, CYP2C8, DCTPP1, DDX54, DERL3, EEF2KMT, EPDR1, EPHA1, F11, FADS2, GATA6, GRTP1, IRAK1, ISM1, KCNN2, LGALS4, MGLL, NALCN, NPAS3, NR5A2, NUDT18, OLFM2, PFKL, PGAP1, PGK1, PRPF39, PRXL2A, PTPRU, RAD54B, RFX3, SLC38A12, SLC39A5, SNAP25, SVEP1, TSNAX, TTLL7, TUT7, UBR3, UNC5B, XKR4, ZMAT3, ZNF770, ZNF804A
Column: spectrum.00100-25-s0002.pdf-8-TDRD10

Genes (52): ADAMTSL2, AFG3L2, ALDH1B1, CALR, CHMP4A, CYGB, CYP4F22, DDOST, DIRAS3, DSCAM, EDN2, FRA10AC1, GABRG3, GCA, GLRX5, GREB1L, GREM2, GRIA3, IGFBP2, IKBKG, ITGA6, LAMA2, LAMB3, LCORL, NPIPA2, PABIR2, PCOLCE2, PLD6, POLR2E, PRIMA1, PSKH1, PTPRS, RALGAPA1, REEP6, RHOC, RICTOR, SALL4, SATB1, SDF4, SEMA6A, SLC7A5, SORBS1, SORCS1, SPSB1, SPTBN4, THY1, TPPP2, TRIM22, TSR3, ZBED11, ZNF518A, ZNF684
Column: spectrum.00100-25-s0002.pdf-8-MFSD4B

Genes (53): ADGRG6, ATP1B2, AUTS2, CBLN4, CD81, CFL2, COPE, CTSS, ELOVL5, EP400, FBXL18, FHIP2A, GPR88, HOGA1, IFRD2, IGF1, IGFBPL1, ITCH, ITGB2, LGI1, MCM2, MICU3, MPC1, MREG, MT2A, NOTCH4, NPM2, NPR3, NR4A1, POLR2L, PPARGC1A, PPP2R1B, PTPRH, REELD1, RHOBTB1, SCTR, SEC11C, SEMA6B, SERINC2, SIK2, SLC16A12, SLC25A18, SMLR1, SNAI2, SP140, SP4, SRD5A1, TAPBPL, TDO2, TMEM220, UGT2B10, UGT3A2, VCAN
Column: spectrum.00100-25-s0002.pdf-8-BST2

Genes (53): ALPK2, ANXA13, ARRDC3, BBLN, CD74, CFTR, CLCN7, CLDN10, CORO1A, CUX2, CYP2A7, DUSP23, EARS2, EPSTI1, ERV3-1, FAM124B, GET1, GFRA2, HAAO, HLA-DMA, HLA-DPA1, HSPA1A, IER2, IGSF23, KDELR3, KDM6A, LILRB5, LOXL4, LTK, LUM, MCM5, MDM4, MEI4, MVK, MYC, N4BP2L1, NFKBIZ, NKD1, OAS3, PODN, PPIF, PZP, RAD54L2, RGPD2, RGS5, SLC3A1, TDRD6, TFCP2L1, TRIM2, TRPV4, TST, UBE2L6, VWDE
Column: spectrum.00100-25-s0002.pdf-8-PRKAA2

Genes (53): ACE2, ADAMTS1, ADGRL4, ANGPTL8, ANKRD18A, ANKRD36C, C5, C6orf141, C8G, CAPN3, CHL1, CISH, CPT1A, CSTA, CXCL6, CYP3A5, EIF1AY, EPHA3, EVC, FCN3, GNMT, GOLGA8A, HSD17B14, HSD17B3, IGLL5, LEPR, LRATD1, LRP1B, MEP1B, MME, MMP2, MOXD1, MT1H, MTUS2, MUC1, NDST3, NFASC, NNMT, NRG1, PTGDS, S100A9, SAA1, SDF2L1, SEMA3G, SFRP5, SHANK3, STAB2, TMEM45B, TXLNA, UGT1A3, UNC93A, USP9Y, ZNF385D
Column: spectrum.00100-25-s0002.pdf-8-MMRN1

Genes (44): ACVR1C, AMFR, ANGPTL2, ANXA2, ANXA6, C9orf72, CCDC196, CELF1, CLEC1A, CXCL10, DAXX, ENO3, FAM221A, FEN1, FMR1, FZD5, HPR, HSPA8, ICMT, KDM4A, KRT18, LAMB2, MAK16, MARCHF6, MT1E, NET1, NFE2L2, NOL9, P4HB, RBM47, RERE, SACK1G, SCAMP2, SCN9A, SLC20A1, SYT7, TGFBI, TRAPPC2, USP31, WDR75, WSB2, ZMYM6, ZNF385B, ZSWIM6
Column: spectrum.00100-25-s0002.pdf-9-YAE1

Genes (44): ACOT7, ATL2, BBC3, C17orf67, CAPNS1, CD276, CDK5RAP2, CHID1, COBLL1, CXCL9, DCUN1D4, DLC1, DNAJC14, DUSP8, EPHA7, ETV5, FBXO6, FZD4, GLIS2, H4C8, KLHDC7A, MAPK3, MT1X, NFIA, NHLRC2, PGAM5, PLIN3, POU2F1, PPP1R1C, RASL10B, RTN1, SGCB, SIM1, SIRT1, SLC25A32, SPSB2, TAP1, TCF19, TPI1, TUSC1, UBD, UNC79, VAT1, ZMYM1
Column: spectrum.00100-25-s0002.pdf-9-SYDE2

Genes (44): ABCB8, AMY2B, APOL5, ATP8A1, CALHM2, CCDC71L, CFAP221, CFD, CITED2, CNGA1, COPZ1, CROT, DCDC1, DNM1, DNMT1, DOK7, ETAA1, EYA4, GALNT14, GLUD2, GPAA1, IFI35, LTB, MALT1, MAP3K5, MORC3, NR2F1, PEPD, PRAMEF10, RGS1, RRM2, RTN4RL1, SEC14L4, SERPINH1, SLC38A2, SOCS1, SPRED1, TCERG1, TENM3, TMX3, UGT1A6, WIPI1, ZNF224, ZNF334
Column: spectrum.00100-25-s0002.pdf-9-EMP2

Genes (44): ABCA6, ABCG2, ABR, ACHE, BSG, CD37, COL11A2, COL4A2, CSTB, CYP7A1, DCDC2, DPPA4, EMILIN2, ERP29, FMO1, GALC, GMNC, GPRC5B, HLA-A, IL34, KCNK3, LARP4, LMAN2, LYG1, MLEC, MLST8, MPV17L2, MRPS18C, OAT, PCSK7, PFN2, PHLDA1, PJVK, PPA1, RCOR3, SLC10A5, SLC13A3, TCIM, TLR7, TNRC6C, TOB1, TXNDC16, WDFY3, ZNF771
Column: spectrum.00100-25-s0002.pdf-9-IDNK

Genes (44): ACOT1, AEBP1, ANGPT2, BCAT1, CCDC38, CCDC88C, CCN2, CDC6, CDK1, CHKA, COL5A2, CYP3A4, CYP7B1, ECM2, EDA, FBXO44, GPRC5A, HLA-DPB1, HLF, IAPP, INHBC, KCNK1, KLF15, LIPF, LMNA, LRFN5, MANF, MAST1, MCM6, MT1B, NR2C1, PRKAR1A, PTGS1, RAP2C, S100A4, SAMD11, SPTBN5, SRD5A2, TAF13, TF, TKT, TMEM200B, VMP1, YPEL3
Column: spectrum.00100-25-s0002.pdf-9-NTAN1

Genes (44): ADCYAP1R1, ADGRG7, ADH1C, ALDH3A1, ASS1, CD38, CD68, CD83, CFHR5, CHCHD10, CLEC4G, CLK1, COL5A1, CYP3A43, ENHO, ETFB, FEZ1, FICD, FKBP5, GJA5, GK, GRAMD4, GRHL1, HOOK1, ISG15, JUND, KLHL29, LTB4R, MAFF, MNDA, RANBP17, SHISA9, SLC16A1, SLC16A14, SLC2A13, SLC35A3, SPINT1, STAB1, TEDC1, TMEM154, TREH, TRPM8, TTYH3, USP2
Column: spectrum.00100-25-s0002.pdf-9-EFHD1

Genes (40): A2M, C1QA, CHRNA4, COL6A2, CYP1A1, CYP1A2, CYP3A7, DDX3Y, DEPP1, DHCR7, EPCAM, ETNPPL, FGF14, GCK, GSN, HKDC1, HYDIN, IFI6, IP6K3, ITGAD, KCNJ10, KDM5D, LRRC55, MMP7, NOMO3, NPBWR1, NYNRIN, PGGHG, PLIN5, PTCHD4, RPS4Y1, SAA2, SCN7A, SORT1, TBL1Y, TFF2, TM7SF2, TMEM92, UTY, ZFY
Column: spectrum.00100-25-s0002.pdf-9-GBP3

Genes (51): AJUBA, ANXA2, APOL3, CALM1, CAPG, CDNF, CEBPD, CENPV, COL1A1, COL1A2, COL3A1, CPEB3, CXCL10, DNAJC12, DTNA, DUSP8, ENPP1, FABP4, FCAMR, FHIP1A, FRRS1, GNA12, HSBP1L1, IGSF3, IL32, ING1, KCNJ5, KRT8, LPL, MACROH2A2, MRAS, MXI1, MYO16, NAAA, NIBAN2, P4HA2, PTGR2, PTPA, RAB7B, RFX5, SAE1, SLC12A4, SLC39A7, SPP1, ST3GAL6, TAGLN2, TIAM1, TOR1AIP2, TP53I3, TREM2, TSPAN17
Column: spectrum.00100-25-s0002.pdf-10-Name

Genes (53): ACADSB, ADHFE1, AMDHD1, APOF, ASPA, ATP6V0D1, BICDL1, C11orf71, CD151, CD52, CHRAC1, CIDEC, CXXC4, CYP2C19, DNAJC19, DUSP10, DYRK1A, ERN1, FAT1, FBXO21, FEN1, FNDC5, HPR, HS3ST2, IDS, ITSN1, IVNS1ABP, KPNA2, LGALS3, LIX1L, MAGED2, MMP14, MSN, NET1, OPTN, OR2I1, PCDH20, PDGFA, PELI2, PER2, PHLDA3, PI4K2A, PPM1K, PRKAG2, PYGB, RPS6KL1, RTN1, SLITRK3, SOCS2, SQSTM1, TTC9, WWC1, ZFP1
Column: spectrum.00100-25-s0002.pdf-11-LASP1

Genes (53): ADCK2, AFF3, ASS1, ATG2B, CADM2, CAPN2, CCL20, CDH23, CENPC, CNST, CYP2B6, CYP4F22, EPB41L5, F11, FMOD, FNIP2, GABPB1, HAAO, HORMAD2, IFT88, ISM1, KANSL1L, LGALS3BP, LTBP2, MAJIN, MCCC2, MTHFD2L, MTR, NAT1, OLR1, PARD6B, PBLD, PDCL3, PDE8A, PHLPP1, PLXNC1, RASGEF1B, RDH12, RREB1, SGCB, SLC22A10, SMPDL3A, SNAP25, TLR7, TMEM41B, TRMT10A, TSPAN5, TTC6, UBD, UNC119, XPNPEP3, ZNF280C, ZNF468
Column: spectrum.00100-25-s0002.pdf-11-ANKRD13C

Genes (53): ADCY10, AKAP8, ALDH3A1, ALG1, ANKRD29, APOBR, ASB4, ATG7, CCNB1, CDK1, CDK5RAP2, CFAP69, CFD, CLEC1A, DIRAS3, DMTN, FGFRL1, FOXP2, GINS1, GLA, IGFBPL1, ISLR, KCNC4, KDM2B, LBR, LURAP1L, MAGI3, MRPS28, NFKBIE, NT5E, PAQR7, PBK, PLD6, PLIN3, PRKAA2, PRKCE, RBM47, SOD1, SPNS2, SRXN1, STK3, TCEA3, TENM3, TNRC6C, TOR3A, TRAF2, TRIB1, TRPC3, VPS18, WDFY3, ZC3H4, ZCCHC8, ZNF460
Column: spectrum.00100-25-s0002.pdf-11-SS18L1

Genes (52): ACLY, ALDH2, AP1AR, ARF4, BTN3A3, C1orf198, CETP, CKAP2, CLEC11A, CLIC1, CREBZF, CYP7A1, DCDC2, DMRTA1, DNAJC5B, FBXO27, FIBP, H2AZ1, HEBP2, INPP1, IRAK1, KCNMB4, KIRREL1, KRTCAP3, LITAF, LRP4, MGLL, NHSL3, OLFML3, ORAI3, P4HB, PCDHGB6, PER3, PHC3, PPARGC1A, PPP1R9B, RMI2, SCN8A, SERPINE2, SLC16A1, SLCO1A2, ST13, STPG2, TBC1D2, TMED9, TRAPPC2, TUBB2A, VAMP1, XRN1, ZNF236, ZNF334, ZSWIM9
Column: spectrum.00100-25-s0002.pdf-11-SHROOM2

Genes (53): ACADL, ACOX2, ADIRF, AMT, CENPF, CPLX1, CXCL2, DEPDC1, DYNLL1, EBF4, ETNK2, FICD, FMO5, GMPPB, GPX8, HECW2, HEYL, ID2, IRF2BP2, LARP4, LOXL1, MAD2L1, MCM5, MROH7, MT1M, MTMR11, MXD4, PKD1L1, PLA2G7, PLCG1, PTCH1, RHBDF2, RHOB, RICTOR, RNASEH2A, S100A10, SEZ6L, SIL1, SLAMF7, SLC20A1, SLC6A13, SLC7A2, SMARCA1, SNORC, SPTBN5, TCHH, TMTC1, TPT1, TRPM6, VAMP4, ZFP36L1, ZNF563, ZSWIM5
Column: spectrum.00100-25-s0002.pdf-11-ABCB8

Genes (52): ABCC2, ACO2, AKAP11, ANLN, BLMH, C17orf67, CARS1, COL11A2, CYP3A4, DEFB1, ECM2, ELOVL2, FBXL18, FZD1, GAS7, GNG5, HIPK2, IQGAP3, MBLAC2, MMP15, MMP2, NUDT4, PAH, PANX2, PATJ, PLCB1, PPM1E, PRR15L, PRSS23, PSMA7, RCOR3, RNF157, SARDH, SDC1, SENP7, SLC10A5, SLC1A3, SLC25A33, SLC29A1, SLC35C1, SLC6A2, SLCO4C1, SMIM19, SOAT2, SRSF4, STAT1, TKT, TTLL7, VPS13A, WDR19, ZKSCAN1, ZNF770
Column: spectrum.00100-25-s0002.pdf-11-LRP6

Genes (53): ADCY1, ADCYAP1R1, ADGRE1, ADI1, AGPAT5, ANKRD1, ANPEP, ARRDC3, AUTS2, C2CD4A, CD6, CRACD, CYP11A1, CYP1A2, DDB2, EPHA1, EPHB1, FGA, FGB, FOXN2, GABPA, GJA4, GZMK, HGD, HUNK, INHBB, LCAT, MEI4, MFAP4, NAMPT, PDE7B, PFKFB3, PGAP1, PMM1, PPP1R3B, PTGS1, PTH2R, RESF1, RIC3, SEPSECS, SHFL, SNRPG, STMN1, SYNE1, TMEM141, TMEM92, TMSB4X, TRDN, TRPV4, UBN2, VEGFA, VLDLR, VSTM2L
Column: spectrum.00100-25-s0002.pdf-11-SPX

Genes (53): ADGRA2, ANGPTL8, BBLN, BBOX1, BHMT, BMP6, C5AR2, CCDC57, CD53, CD5L, CISH, CLK1, COL6A2, CPXM2, CXCL11, CYP3A5, CYP4X1, DENND4C, EMID1, FGG, FKBP5, FLT1, HLA-DRB1, HSPA4L, IDI1, IFRD1, LCP1, LEPR, LRRK2, LTK, MAN1A1, MRC1, MREG, MUC5B, NAGS, NCOA2, NDUFB1, NEK10, NNMT, NR4A1, OAS3, PCLO, PDCD1LG2, POLR2L, PRELP, RASD1, RGS4, SGK1, SLC33A2, SORCS2, SULT1C2, UPF3B, USP43
Column: spectrum.00100-25-s0002.pdf-11-KCNAB2

Genes (53): AEN, AKR1B10, ANGPTL2, ANO10, ATG13, C8A, CD24, CD59, CDK19, CDKN1A, CMYA5, CREB3, DENND1C, DHRS7, EPPK1, FAM111B, FAM9B, FMO1, FZD5, GLIS2, HAL, HPRT1, HS1BP3, INHBE, IPO13, KRT18, L3MBTL3, LAMA3, LYZ, MAGI1, MKI67, MMP9, OSBPL6, PHF8, PRKAA1, PSEN2, RTCB, S100A14, SCPEP1, SEPTIN6, SNX11, SPRYD3, SUMF2, TCF7L2, TIAL1, TNFRSF12A, TOP2A, TSC22D1, TYMS, YTHDC1, YWHAH, ZCCHC14, ZWINT
Column: spectrum.00100-25-s0002.pdf-12-SLC19A2

Genes (53): ANGEL2, AOX1, ARF3, BBC3, BRAF, BTN2A2, C1RL, CFAP221, CKS2, COL5A1, CSTB, DUSP19, E2F1, EEF2KMT, ENO3, ETV5, FANCL, GPD1, LRRC20, LRRC59, MAP2K1, MCM2, MCM3, MCM6, MED22, MKX, MR1, MTUS1, MUL1, MYO1C, NEURL1, NSUN6, PDGFRB, PDK3, PGAP4, PLGLB2, PLP2, PPARA, PPP4R3A, PRDM10, RELB, RERE, SH3PXD2A, SIRT1, SLC9D1, STX3, TGFBR3, TK1, UNC13B, UNC5B, WBP1L, ZFAND5, ZSWIM6
Column: spectrum.00100-25-s0002.pdf-12-DNAJC25

Genes (53): ARHGAP30, ARHGEF26, B3GNT5, C9, CDC45, CDKN1C, CHAD, CYTH2, DCT, EMP2, FAP, FBN2, GNE, GPR158, GREB1L, HTR7, ITIH4, KIAA1958, KLF15, KLKB1, MARCHF6, MARVELD1, MEGF10, MON2, MYO9A, NR0B2, NUDT18, PODN, POLE3, PPP2R2A, PTPRU, RANGAP1, RASL10A, RNASE1, RTN4IP1, RTTN, SAMD11, SATB1, SCD, SLC16A9, TAP1, TBL1XR1, TPP2, TRIM22, TUBG1, TUSC1, TYMP, UNC79, VSIG10, XYLB, YPEL3, ZDHHC17, ZMYM6
Column: spectrum.00100-25-s0002.pdf-12-KCNAB1

Genes (53): ALDH1B1, ATP9A, BCL2L1, BTAF1, C1orf216, CCDC178, CCL22, CCNB2, CD2, CD37, CDKN3, CGREF1, CHMP4A, CILP, CLEC4M, DNAH6, EFHD1, FADS2, FOS, GINS4, GMNC, GNMT, GTF2IRD2, GYS2, HECTD1, IL34, KCND3, KCNK3, KDELR3, KIF20A, KLHL11, LDB2, MASP2, MELK, MTSS1, PAN3, PARD3B, PCK1, PMF1, PPFIBP1, PRLR, PSAP, RAD54L2, SAMD5, SLC25A32, SLC46A1, SNX7, SPRED2, SPTSSB, SYDE2, UBR2, UGT1A3, WDR64
Column: spectrum.00100-25-s0002.pdf-12-SLC4A2

Genes (53): ABCB11, ALPL, ATF7IP, BAG3, C1R, C3orf70, CAPN1, CCDC3, CEP95, CLEC14A, COL16A1, COL4A4, COX17, ECE1, EFNA1, ENDOD1, EPHA3, ERMARD, FAS, GRID1, GRIP1, HLA-DMA, HLA-DPB1, HSP90AA1, ITGB2, KLHL34, MB, MBTD1, MSC, MYOM2, NCF2, NCOR1, NIN, PHF3, PPIF, PRKCI, PRXL2A, RAD51AP1, RAPH1, SALL4, SCN2A, SLC26A5, SLC34A1, SLC44A3, SNAI2, SPATA21, TDRD10, TNKS2, TSHZ2, TSPAN3, UBR5, ZNF607, ZNRF2
Column: spectrum.00100-25-s0002.pdf-12-FPR3

Genes (53): ACOT1, ADGRG7, CCL23, CDC7, CFHR4, CMC4, CNOT12, CPAMD8, DAO, DDX60L, DHRS2, DIPK1C, DNA2, DSC2, EDA, EPHB6, FBXO8, FERMT1, FITM1, HLA-DRA, IFI35, IL17RB, ITGA3, ITIH1, LIPF, LRRC70, MDN1, MIDN, MTURN, OLFM2, PGA5, PRKAR1A, PRPF39, PTGFR, PTPRH, RC3H1, RHBDD3, SEMA4G, SEMA6C, SLC17A1, SMG1, SPHK1, STAB2, TERB2, TLCD1, TNFRSF9, TRPM8, TSNAX, UGT2B15, VAT1L, WDR72, ZDHHC2, ZNF160
Column: spectrum.00100-25-s0002.pdf-12-FAM162A

Genes (53): ABCA10, ADM2, ARMH4, BLVRA, BSN, CCDC68, CD74, CDC42EP1, CHIC1, CHL1, CHST4, CYS1, DEPP1, DOCK4, DUSP6, GLP2R, GPC3, HLA-DPA1, HOOK1, LAG3, LCN2, LRSAM1, MCF2L, MPZL2, MYO5A, NCOA4, NR2C1, ORM1, PADI1, PFN2, PLEKHF1, POMK, PPP2R1B, PRRG4, RAB3B, RARRES1, REEP6, RGPD2, RHOBTB1, RPL29, RPS15A, SCTR, SEMA6B, SLC5A11, SSC5D, THEM6, TMEM14A, TOMM40L, TRIM2, TTC36, VTCN1, ZFAT, ZNF518B
Column: spectrum.00100-25-s0002.pdf-12-IL4R

Genes (53): ABCA2, ACE2, ADGRF5, AGR2, ARMH1, BGN, BTNL9, CAP1, CCL19, CDH6, CHRNA4, CR1, CREB3L3, CYBRD1, DHCR7, ENHO, EPHA2, FGF21, FRMD7, GJA5, GOLGA6B, IDUA, JUNB, KDR, LGR4, LPAR6, MICAL1, MOGAT3, MT1G, MTUS2, MVD, NEXN, NPY1R, NQO1, PPP1R16A, PRSS8, RWDD3, SLC16A14, SLC16A4, SLC25A18, SLC25A27, SPON1, SPRY4, SSPN, SULT1A2, TEDC1, THEMIS, TNS2, UGT2B11, VPS13C, VSIG2, VWA1, ZIC1
Column: spectrum.00100-25-s0002.pdf-12-TMPRSS3

Genes (53): ACTR1A, ACVR1C, ACVR2B, ALDH6A1, BAX, BCAT1, BLNK, CCN4, CCT5, CEBPB, CNKSR2, CTNNA3, CXCL9, DHRS9, EML2, ENO1, FAABTP, FBXO2, FBXO46, FNBP1, FOXJ3, GPNMB, HEY2, HSP90AB1, KBTBD11, KCNT2, KIAA1217, LPA, LSP1, MTARC2, NALCN, PDIA5, PPP1R3G, PRAMEF10, PSME3, PTPRD, RBMS1, RNF103, RNF152, RPS10, SFXN2, SMAD4, SPRING1, ST14, TCF19, THY1, TMCO6, TMEM102, TNIK, TRIT1, ZBTB10, ZFAND4, ZMAT3
Column: spectrum.00100-25-s0002.pdf-13-CCL15

Genes (53): AHCY, AMFR, AMOTL1, AZGP1, BCAP31, BCKDHB, C19orf25, CCDC9B, CDC25A, CDC6, CHPF2, CKAP4, CLDN11, COL4A2, COMP, DEPDC5, DPPA4, DYNLT1, EDN2, EMP3, ESYT1, GAB1, GALNT18, GPRC5B, INPP5B, IRS2, KIAA0930, KLHL29, LAMA2, LIMCH1, LRRC42, LUM, MAF, MAGI2, MAST1, MED13L, NOTCH2NLA, NR5A2, ORC2, PABPC4, PRAMEF33, PTPRT, RADX, SERPINB8, SLC25A48, SLC6A16, SNX12, STYX, SYT7, TMEM154, USP31, VCP, YAE1
Column: spectrum.00100-25-s0002.pdf-13-OAT

Genes (53): AACS, ACOT13, AGXT2, ANO7, AP1S3, ART5, ATL2, CARMIL3, CCL14, CENPU, CUEDC1, CYB5R2, DBNDD1, DICER1, DKK3, DNAJA1, DNAJB5, DNM1, DRAM1, DSCAM, EGR1, EMP1, ETV7, FBXL4, FKBP14, GLI1, GRAMD1C, HMMR, ITCH, KCNN2, MAN1C1, MARS1, ME1, METAP1D, MIOS, MPV17L2, MTMR7, NFKBIZ, NHLRC2, PAQR5, PGD, PLK2, PPIC, SMN1, SPSB1, SUSD2, TMEM184B, TTYH3, UBR3, USP6NL, WSB2, ZCCHC9, ZNF451
Column: spectrum.00100-25-s0002.pdf-13-NPAS3

Genes (53): ABCG2, ABR, ACOT12, ANG, ASTN2, C2CD4B, CALHM2, CASP4, CHMP1A, CLASP1, CLDN14, CNPY3, CUX2, CYCS, DCUN1D4, DPY19L3, E2F8, EPHB3, ERICH2, ERRFI1, FDXR, FOXO1, GADD45B, HELZ, HIPK3, HSPA5, IER5, ITM2C, KIF4A, MAP3K21, METTL27, MTHFD2, NCAPH, NRIP3, PHKA1, PNO1, POU6F2, PRH1, PTPN7, PTPRS, RIMOC1, RORA, SAT1, SLC12A1, SMIM14, SPSB2, STIP1, TAT, TIGAR, TRIR, USPL1, VSNL1, ZFHX4
Column: spectrum.00100-25-s0002.pdf-13-ZNF595

Genes (53): ACP5, AFDN, ANGPT2, ANXA4, APOL2, APOM, BRMS1, BSG, BSPRY, CCDC112, CCR2, CD248, CHD1, CHID1, CLEC4G, COL28A1, COL5A2, CPS1, ENPP7, F2RL1, FBXO44, FKBP10, FLT4, FRYL, GALNT17, GCHFR, GFRA2, GOT1, GRN, HAO2, IP6K3, IQGAP2, ITGAX, KRT222, LAMB3, MAD2L2, MAP1LC3A, MCM10, MPC1, NECTIN1, NES, PEG10, PGC, PKDCC, RALGAPA1, STRN3, SYNGR2, TIMP1, TMEM161B, TMEM233, TMIGD3, TUBB4B, TXNDC5
Column: spectrum.00100-25-s0002.pdf-13-ZNF331

Genes (53): ABCA5, ACKR3, AKAP6, ALPK2, ANKRD52, ARPC5, ATP5F1E, BAALC, CCL18, CDH2, CFL2, CHCHD10, CLIP2, CORO1A, CPEB2, DAAM2, DUSP23, ELFN2, ENPP3, EPOR, FAM124B, FBXO28, FHIP2A, FOXA2, FZD6, GABRE, GRB14, HLA-DQB1, HP, IDH2, KCNK1, KIF25, LGALS1, LIG4, MDFI, NAT2, PAXBP1, PDE3B, PFKL, PGA3, PITPNM3, PMVK, PROX1, RAB25, RPS27L, SCIN, SLC38A2, SMC5, SPHK2, TCIM, UQCRFS1, XKR4, ZNF518A
Column: spectrum.00100-25-s0002.pdf-13-NPBWR1

Genes (53): ALPK3, ANXA10, ARHGEF37, BAAT, CCSER1, CDC42EP3, CPSF7, CXCL6, DCHS2, DGKH, DPY19L4, EBI3, ENTPD8, F13A1, GPAA1, GSKIP, H2AJ, HLA-F, HSD17B14, IGLL5, IL2RG, ITM2A, LCK, MAN2A1, MME, MPDZ, MYDGF, N4BP2L1, NBPF20, NFASC, NKD1, NR4A2, NRG1, PAMR1, PCED1A, PITPNM1, PJVK, PLLP, PTMS, RALGPS2, RGS1, RPL38, S100A6, SLC35A3, SORCS1, SPOCK3, SUMO4, THRSP, TLE2, TMED6, TMSB10, VASH1, ZSCAN23
Column: spectrum.00100-25-s0002.pdf-13-KLHL25

Paper: PMC12211054 (part 1 of 5)
